Paper: PMC13132546
Gene lists read by software from the paper's tables and supplementary files (Rummagene). Names were converted to human gene symbols, whatever the organism studied; row order is not kept.

Column: elife-109708-supp1.xlsx-CCNE2-Gene_Compound
Genes (454): FLYWCH1, PPP2R1B, DDI2, GLB1L2, TPGS1, REXO2, CSMD3, KCNA1, FDXACB1, FXYD4, FMC1-LUC7L2, TLN1, UBAP1, KIF22, CDKN2C, CYP7A1, TMPRSS3, SEC61G, RCAN3, HSPB2, HEMK2, SOCS6, SPAG9, C1orf232, CCL27, CREBBP, NPAS4, C1orf159, VKORC1, RABIF, DCSTAMP, STOML2, FAM219A, PPIP5K1, KIDINS220, HP1BP3, NLRC3, ZNF200, CRYAB, PAQR4, C3orf18, CREB3, GBA2, TOMM20L, RAMP1, LUC7L2, ARHGAP20, ABCC1, PREB, TSHZ3, CD72, RAB26, RBFOX1, NAPA, NKAPD1, LRRC9, C16orf90, IFNK, DOK5, SEPTIN3, CABP2, IDNK, XPO1, SYNJ1, C19orf38, GDAP1, ZSCAN32, SIT1, PIK3R3, DNASE1, ACSM2A, TIMM8B, ZSCAN10, REEP1, MAGEH1, CA9, ANO2, TEX12, BIN3, ENOSF1, STK3, CCL19, PNPLA8, ADCY9, PIH1D2, C6orf89, SIGMAR1, TRPA1, TPRX1, GTF2A1, RIMS2, CCDC7, TSPEAR, MED21, LYPD2, BGN, TPI1, SERPINC1, SCN4B, CKS1B, SKP2, SCARA3, BEX1, S100Z, RMI1, GPR6, PDILT, ZBED11, F13A1, KRTAP5-3, NAPG, UCK1, CPNE3, CCDC15, WDR7, ALG9, MAP2K6, TNNT2, KISS1R, OR6K6, PRR19, PGCKA1, IFI44, WTAP, PCDH11X, SLC16A5, LSM14B, ZDHHC15, CCNE2, FBLN7, GRK2, PPP1CA, USP1, TRAF7, PRIM1, NUDT2, ZNF341, CIRBP, PRSS21, DCTN3, CHST11, CLN3, MEIS1, SPATA31G1, C5AR1, AKR1B15, PSMA5, RDX, ATOSB, SLC35A5, HIPK2, OR10C1, SPIDR, PRKACA, ZNF213, CNTFR, DNAH3, UBR7, DUSP15, PALS1, ZNF597, MAGEA2, IQCC, RGP1, EEF1B2, LCMT2, ATP4B, DNAI1, NXPE1, FAM91A1, UBE2D4, ARHGEF39, UBN2, DNAJB5, ECI1, CCDC177, SPMIP6, MESP1, ENHO, ASTE1, RFFL, TESK1, HOXD12, OR2C1, DNASE1L2, MPG, METTL9, CCL21, NPFF, UBAP2, TCF19, ZNF551, DOCK3, ZNF263, GRK1, MAPK6, ZNF254, LCN15, RCBTB1, MFSD2A, UBE2J1, BARD1, ADAT3, FANCG, PIGO, ERAP1, ELOB, STMN1, NFYB, PYROXD1, PDZRN3, DTNBP1, ZNF75A, MSMP, ACSM1, SOX1, PICK1, KLRG2, GALT, HCFC2, TAF1L, HMGN2, DYRK1A, TMEM179, TCEAL2, NKX2-2, VTI1B, LSM5, SCN10A, ANKRD18B, TMSB4X, THUMPD1, TMEM222, RTN1, HCFC1R1, THBS4, BBS10, IMPA1, AK3, DONSON, NIPA1, RAD9A, AIRIM, CHID1, TMSB15A, RBM7, EHD4, NSF, ILK, CFAP68, AHCTF1, SLX4, RPA1, ESRP1, LYRM1, PACC1, RBM18, CNIH2, CYP4F11, PARP10, PTS, TNRC6C, FNIP1, CDYL, ACSM5, PKMYT1, SLITRK4, TERF1, GPR137B, CYP2A6, MMP25, TPM2, REXO5, SDHD, GUCA1B, TMX3, WDR33, GREP1, ZNF205, FOXD4L5, E2F3, C1orf216, SGK3, GMEB1, FMC1, TUBGCP4, MTURN, TMEM64, RANBP9, MEFV, SCHIP1, CDKAL1, HERC3, TCEAL6, MOSMO, RTN3, APLP2, RUSC2, KIF24, TBXAS1, SOX4, OR1F1, THOC6, TMEM215, IL17C, HSCB, ATP6V1A, IPO9, DUS2, ZNF174, CAPN14, NTM, ATRX, GANAB, SNX25, IGBP1, GPI, ZNF521, ERI2, OR4C13, NAA60, GAD2, CADM1, CLDN6, BMF, LIN37, NXPE4, VAX2, E2F7, FSD1L, WDHD1, KBTBD2, KRABD4, ANKAR, SPMIP2, CHAF1B, RNPS1, AGBL4, ZBTB8B, BRICD5, TTLL7, AMPH, POU2AF3, SUOX, OSBPL6, STC1, SLC8A1, ZFAND1, ABRA, NTHL1, MLST8, PPP6C, ZNF70, TEX9, GEM, SLC20A1, SPATA31F1, IRX5, CCDC107, RB1, RAB23, KCNJ16, UBE2QL1, NRP1, GGCT, ATP6V0B, RPP25L, GPRASP2, GPRC5B, B3GNT7, CAMK2N2, TAS1R1, IFT38, RERE, POU2AF2, DLAT, POC1B, PRADC1, BCO2, CLEC2L, IRX6, IL18, NSL1, EDA2R, ARID3C, VPS45, IL11RA, LYZL1, MMUT, C11orf52, PRR14L, BTG4, KCNK12, NPPA, PHF24, EXOSC9, RIMOC1, PRSS22, TIGD7, AKT1, CLDN9, HAPLN3, TDRKH, IL32, TRAP1, WRAP73, DCUN1D3, SNX16, WDR76, SCGB1A1, SPIN4, PGP, ZBTB44, CDK2, KRT74, DYNC2I1, ITGB1, E4F1, DSTN, KREMEN2, TMEM106C, MYCL, PRSS41, FLYWCH2, POLA1, CIMIP2B, TTC3, BBS9, CASKIN1, UNC13B, PRSS33, ZG16B, POU1F1, VCP, IFT56, GABARAP, TNFRSF12A, SPAG16, GRM2, ACSM3, HTT, COX7A2, RRM1, TPPP2, MVP, ST14, NINJ1, PLEKHA5, PLET1, ZBTB49, CFAP418, MYORG, RETREG3, DIXDC1

Column: elife-109708-supp1.xlsx-RBBP5-Gene_Compound
Genes (376): COL4A4, MC5R, SNAI3, SMG7, KIAA1217, CR1, IFNA14, ANKRD42, SBDS, OR13A1, KCNH1, SLC30A1, SIGLEC10, PPHLN1, RPL13, BLACAT1, MIA3, ADAM29, MYC, FCAMR, AIDA, SCARB2, DNM1L, CYP21A2, RAB7B, RNF2, GAR1, ZMYND8, CSRP1, ADCY1, RPS6KC1, GPR33, RAB29, CYB5R1, TPP2, RTL8A, IKBKE, CAMSAP2, QSOX1, PCF11, TMEM160, DEFB113, RHEX, EEFSEC, ZCWPW2, CDC42BPA, TNFRSF6B, SLC45A3, EZH2, CRHBP, ASPA, RCOR3, EIF4EBP3, CCL16, YOD1, DEGS1, SYT2, NUCKS1, DPY30, NUDCD2, CLEC11A, PCYT1A, ARRDC4, OGDH, HHAT, MAGED2, C5orf34, SLC41A1, DCTD, IL10, IL19, APRT, EAF2, KLHL12, PLXNA2, FANCA, CD34, SUMF1, GARS1, PPP1R12B, SRGAP2, PLXNB2, PRKCG, MRRF, TMEM81, LSMEM1, ZC3H11A, ZNF816, SECISBP2, DEFB110, S100Z, PCNA, INAVA, CR2, ICE1, NPNT, TM9SF1, RBM39, GTF2A2, RASSF5, KDM5B, TRAF5, SON, TBC1D3F, BTG2, MYOG, CNIH4, GCSH, RCAN2, ALKBH5, HS3ST3B1, ESPL1, MRPL12, PIK3C2B, ZNF705B, DHRS11, PLEKHA6, GFRAL, HAS2, LHFPL1, GUK1, PIGR, ECHDC2, ALKAL1, PSTK, LGR6, ACVR1, STAP1, NF2, ACCS, ARMH1, TRNT1, NUAK2, RANGAP1, RXRB, PTPN18, NME7, FDPS, CHI3L1, TMEM9, FCRL3, GLIS3, PKHD1, PDE1B, MRC2, PCDHGA11, GCAT, SPMIP7, C1QTNF2, PTMA, SENP2, TBCCD1, FAM168B, GLT6D1, DNAAF5, CD302, TIMM17A, FAM180A, NSL1, RTL6, CHIT1, SERPINA6, NPTN, CHRNB3, RPL9, CAMK1G, DDX1, NAA50, DUSP10, PAM, KISS1, ELK4, UBE2QL1, CCDC180, REN, FAM221A, ANKLE1, CNTN2, MMADHC, DAB2IP, CTSO, RPS3, GZMB, LRRN2, SIGLEC5, FCMR, KRTAP2-4, CYTL1, UBE2T, PKM, COL1A1, GOLT1A, SRRM2, DSTYK, CALCRL, TNFAIP8, TMCC2, ATP2B4, CDKN2D, FAM32A, CD84, DNM2, ATP6V1G1, ARHGEF10, MTBP, CHLSN, CDK18, RABIF, TOP1MT, S100A13, LAMC1, PTRH1, LGALS8, EHD3, JRKL, AGK, KLHDC8A, ANKRD49, ABCB10, EEF1AKMT1, RAB11FIP5, FAM221B, TRIM7, RGSL1, CD55, AKR7A2, TCL1A, VWA1, TLR1, SDF2L1, NEK2, USP32, NAV1, HTRA3, EIF2D, RPIA, SSR2, TBCD, SERTAD4, MYBPH, PM20D1, SH3PXD2B, CHRNA9, B4GALT1, BEND3, DEFB136, CTSE, TMEM222, PTTG2, C4BPA, PPFIA4, MUCL1, SHISA4, LHPP, SST, CACNA2D3, MMP2, DHX38, SCAP, PHB2, TBC1D4, FIBCD1, FAM76B, CA12, ACTL8, CIART, TNNT2, SPATA31A6, PDCD1LG2, NEU3, RIPK4, SOX13, IL15, PEA15, TUBG1, DYRK3, PHLPP1, TIGD2, CSTPP1, IL26, EIF2AK1, TMEM68, ETNK2, SMG8, TAF1D, PTPRU, DGCR8, ZAR1, CLK1, TXNRD2, RUMY1, LYL1, MCRS1, ADIPOR1, POLM, LEMD1, GNS, DTL, PXT1, RPLP2, SLC26A9, SLC60A1, PFKFB2, NOL12, MIMS2, RD3, TRIM42, NFASC, EIF4G2, IPO9, BUB1B, HID1, ESCO2, ASH2L, LMNA, SH3PXD2A, PLPP7, GULP1, UBC, SGCB, XXYLT1, GEM, TMEM183A, SYT14, GPR68, PPP1R15B, INTS7, UBE2D2, SPI1, CD46, PRMT3, HDC, CR1L, MAPKAPK2, AVPR1B, LYPD6, CKAP4, SDHC, LPGAT1, RFC1, PPIAL4G, RBBP5, RAN, SPMIP11, NR1H3, GOLM2, RGS3, UVRAG, YDJC, MDM4, GOLGA6L6, RNPEP, C1orf116, IL24, ATP1B1, MRE11, CWC15, THAP10, IL20, WDR5, CCDC33, ADORA1, TMEM108, SAGE1, BLZF1, C4BPB, MGAT5B, ADD2, SNAP23, FBN1, AGAP6, HIF1A, TPM4, COL7A1, ING2, CAPN2
